Paper: PMC5681771
Gene lists read by software from the paper's tables and supplementary files (Rummagene). Names were converted to human gene symbols, whatever the organism studied; row order is not kept.

Column: 12931_2017_Article_669.nxml--Upstream_regulator
Caption: a specific upstream regulator to genes present in our dataset. As shown in Table **3**  Upstream Regulators of the genes listed in our dataset (target genes, Additional file 3: Table E2 and Additional file 4: Table E3) as predicted by IPA analysisCytokineTNFIL1BOSMIL6SignalingNFkB (complex)MYD88Akt (group)ERK (group)Transcription FactorJUNRELASTAT1STAT3
Genes (9): IL1B, IL6, JUN, MYD88, OSM, RELA, STAT1, STAT3, TNF
